Source: Rummagene, which extracts columns of genes from supplementary tables. Genes are given as human symbols even where the study used another organism, and not in the table's order.

Genes (724): A2M, ABCB1, ABL1, ADA, ADORA2A, AICDA, AIRE, AKT3, ALCAM, AMBP, ANP32B, ANXA1, APOE, APP, ARG1, ARG2, ATF1, ATF2, ATG10, ATG12, ATG16L1, ATG5, ATG7, ATM, AXL, BAGE, BATF, BAX, BCL10, BCL2, BCL2L1, BCL6, BID, BIRC5, BLK, BLNK, BMI1, BST1, BST2, BTK, BTLA, C1QA, C1QB, C1QBP, C1R, C1S, C2, C3, C3AR1, C4B, C4BPA, C5, C6, C7, C8A, C8B, C8G, C9, CAMP, CARD11, CARD9, CASP1, CASP10, CASP3, CASP8, CCL1, CCL11, CCL13, CCL14, CCL15, CCL16, CCL17, CCL18, CCL19, CCL2, CCL20, CCL21, CCL22, CCL23, CCL24, CCL25, CCL26, CCL27, CCL28, CCL3, CCL3L1, CCL4, CCL5, CCL7, CCL8, CCND3, CCR1, CCR2, CCR3, CCR4, CCR5, CCR6, CCR7, CCR9, CCRL2, CD14, CD160, CD163, CD164, CD180, CD19, CD1A, CD1B, CD1C, CD1D, CD1E, CD2, CD200, CD207, CD209, CD22, CD24, CD244, CD247, CD27, CD274, CD276, CD28, CD33, CD34, CD36, CD37, CD38, CD3D, CD3G, CD4, CD40, CD40LG, CD44, CD46, CD47, CD48, CD5, CD53, CD55, CD58, CD59, CD6, CD63, CD68, CD7, CD70, CD74, CD79A, CD79B, CD80, CD81, CD83, CD84, CD86, CD8A, CD8B, CD9, CD96, CD99, CDH1, CDH5, CDK1, CDKN1A, CEACAM1, CEACAM6, CEACAM8, CEBPB, CFB, CFD, CFI, CFP, CHIT1, CHUK, CKLF, CLEC4A, CLEC4C, CLEC5A, CLEC6A, CLEC7A, CLU, CMA1, CMKLR1, COL3A1, COLEC12, CR1, CR2, CREB1, CREB5, CREBBP, CRP, CSF1, CSF1R, CSF2, CSF2RB, CSF3, CSF3R, CT45A1, CTAG1B, CTAGE1, CTCFL, CTLA4, CTSG, CTSH, CTSL, CTSS, CTSW, CX3CL1, CX3CR1, CXCL1, CXCL10, CXCL11, CXCL12, CXCL13, CXCL14, CXCL16, CXCL2, CXCL3, CXCL5, CXCL6, CXCL8, CXCL9, CXCR1, CXCR2, CXCR3, CXCR4, CXCR5, CXCR6, CYBB, CYFIP2, CYLD, DDX43, DEFB1, DMBT1, DOCK9, DPP4, DUSP4, DUSP6, EBI3, ECSIT, EGR1, EGR2, ELANE, ELK1, ENG, ENTPD1, EOMES, EP300, EPCAM, ETS1, EWSR1, F12, F13A1, F2RL1, FADD, FAS, FCER1A, FCER1G, FCER2, FCGR1A, FCGR2A, FCGR2B, FCGR3A, FEZ1, FLT3, FLT3LG, FN1, FOS, FOXJ1, FOXP3, FPR2, FUT5, FUT7, FYN, GAGE1, GATA3, GNLY, GPI, GTF3C1, GZMA, GZMB, GZMH, GZMK, GZMM, HAMP, HAVCR2, HCK, HLA-A, HLA-B, HLA-C, HLA-DMA, HLA-DMB, HLA-DOB, HLA-DPA1, HLA-DPB1, HLA-DQA1, HLA-DQB1, HLA-DRA, HLA-DRB3, HLA-DRB4, HLA-E, HLA-G, HMGB1, HRAS, HSD11B1, ICAM1, ICAM2, ICAM3, ICAM4, ICOS, ICOSLG, IDO1, IFI16, IFI27, IFI35, IFIH1, IFIT1, IFIT2, IFITM1, IFITM2, IFNA1, IFNA17, IFNA2, IFNA7, IFNA8, IFNAR1, IFNAR2, IFNB1, IFNG, IFNGR1, IFNL1, IFNL2, IGF1R, IGF2R, IGLL1, IKBKB, IKBKE, IKBKG, IL10, IL10RA, IL11, IL11RA, IL12A, IL12B, IL12RB1, IL12RB2, IL13, IL13RA1, IL13RA2, IL15, IL15RA, IL16, IL17A, IL17B, IL17F, IL17RA, IL17RB, IL18, IL18R1, IL18RAP, IL19, IL1A, IL1B, IL1R1, IL1R2, IL1RAP, IL1RAPL2, IL1RN, IL2, IL21, IL21R, IL22, IL22RA1, IL22RA2, IL23A, IL23R, IL24, IL25, IL26, IL27, IL2RA, IL2RB, IL2RG, IL3, IL32, IL33R, IL34, IL36R, IL3RA, IL4, IL4R, IL5, IL5RA, IL6, IL6R, IL6ST, IL7, IL7R, IL9, ILF3, INPP5D, IRAK1, IRAK2, IRAK4, IRF1, IRF2, IRF3, IRF4, IRF5, IRF7, IRF8, IRGM, ISG15, ISG20, ITCH, ITGA1, ITGA2, ITGA2B, ITGA4, ITGA5, ITGA6, ITGAE, ITGAL, ITGAM, ITGAX, ITGB1, ITGB2, ITGB3, ITGB4, ITK, JAK1, JAK2, JAK3, JAM3, JAML, KIR3DL1, KIR3DL2, KIR3DL3, KIT, KLRB1, KLRC1, KLRC2, KLRD1, KLRF1, KLRG1, KLRK1, LAG3, LAIR2, LAMP1, LAMP2, LAMP3, LBP, LCK, LCN2, LCP1, LGALS3, LIF, LILRA1, LILRA4, LILRA5, LILRB1, LILRB2, LILRB3, LRP1, LRRN3, LTA, LTB, LTBR, LTF, LTK, LY86, LY9, LY96, LYN, MAF, MAGEA1, MAGEA12, MAGEA3, MAGEA4, MAGEB2, MAGEC1, MAGEC2, MAP2K1, MAP2K2, MAP2K4, MAP3K1, MAP3K5, MAP3K7, MAP4K2, MAPK1, MAPK11, MAPK14, MAPK3, MAPK8, MAPKAPK2, MARCO, MASP1, MASP2, MAVS, MBL2, MCAM, MEF2C, MEFV, MERTK, MFGE8, MICA, MICB, MIF, MME, MNX1, MPPED1, MR1, MRC1, MS4A1, MS4A2, MSR1, MST1R, MUC1, MX1, MYD88, NCAM1, NCF4, NCR1, NEFL, NFATC1, NFATC2, NFATC3, NFATC4, NFKB1, NFKB2, NFKBIA, NLRC5, NLRP3, NOD1, NOD2, NOS2, NOTCH1, NRP1, NT5E, NUP107, OAS3, OSM, PASD1, PAX5, PBK, PDCD1, PDCD1LG2, PDGFC, PDGFRB, PECAM1, PIK3CD, PIK3CG, PIN1, PLA2G1B, PLA2G6, PLAU, PLAUR, PMCH, PNMA1, POLR1G, POU2AF1, POU2F2, PPARG, PPBP, PRAME, PRF1, PRG2, PRKCD, PRKCE, PRM1, PSEN1, PSEN2, PSMB10, PSMB7, PSMB8, PSMB9, PSMD7, PTGDR2, PTGS2, PTPRC, PVR, PYCARD, RAG1, REL, RELA, RELB, REPS1, RIGI, RIPK2, ROPN1, RORA, RORC, RPS6, RRAD, RUNX1, RUNX3, S100A12, S100A7, S100A8, S100B, SAA1, SBNO2, SELE, SELL, SELPLG, SEMG1, SERPINB2, SERPING1, SH2B2, SH2D1A, SH2D1B, SIGIRR, SIGLEC1, SLAMF1, SLAMF6, SLAMF7, SLC11A1, SMAD2, SMAD3, SMPD3, SOCS1, SPA17, SPACA3, SPANXB1, SPINK5, SPN, SPO11, SPP1, SSX1, SSX4, ST6GAL1, STAT1, STAT2, STAT3, STAT4, STAT5B, STAT6, SYCP1, SYK, SYT17, TAB1, TAL1, TANK, TAP1, TAP2, TAPBP, TARP, TBK1, TBX21, TCF7, TFE3, TFEB, TFRC, TGFB1, TGFB2, THBD, THBS1, THY1, TICAM1, TICAM2, TIGIT, TIRAP, TLR1, TLR10, TLR2, TLR3, TLR4, TLR5, TLR6, TLR7, TLR8, TLR9, TMEFF2, TNF, TNFAIP3, TNFRSF10B, TNFRSF10C, TNFRSF11A, TNFRSF11B, TNFRSF12A, TNFRSF13B, TNFRSF13C, TNFRSF14, TNFRSF17, TNFRSF18, TNFRSF1A, TNFRSF1B, TNFRSF4, TNFRSF8, TNFRSF9, TNFSF10, TNFSF11, TNFSF12, TNFSF13, TNFSF13B, TNFSF14, TNFSF15, TNFSF18, TNFSF4, TNFSF8, TOLLIP, TP53, TPSAB1, TPTE, TRAF2, TRAF3, TRAF6, TREM1, TREM2, TTK, TXK, TXNIP, TYK2, UBC, ULBP2, USP9Y, VCAM1, VEGFA, VEGFC, XCL2, XCR1, YTHDF2, ZAP70, ZNF205
Column: JHA2-6-e1103-s002.xlsx-T-GEP-T-GEP_data_730_genes_included_in_the_PanCancer_ImmuneProfiling_Panel_40_total_patients

Paper: PMC11804214
